Source: Rummagene, which extracts columns of genes from supplementary tables. Genes are given as human symbols even where the study used another organism, and not in the table's order.

Genes (6): CCL17 IL13 IL4 IL5 IL6 TSLP
Column: ijms-18-00256.nxml--Genes
Caption: Biotechnology, Seoul, Korea. All the primer sequences, product size and references are shown in **Table 1**  The sequences and product size (bp) of primersIL-4IL-5IL-6IL-12IL-13IFN-γMDCTARCTSLPβ-actin

Paper: PMC5343792
